Source: Rummagene, which extracts columns of genes from supplementary tables. Genes are given as human symbols even where the study used another organism, and not in the table's order.

Genes (5): THY1, NT5E, CD34, PTPRC, PECAM1
Column: 13287_2021_Article_2557.nxml--Marker
Caption: Table **3**  Phenotyping of cell surface markers on SVFCD31CD34CD45CD73CD90CD105

Paper: PMC8403449
